Paper: PMC8143696
Gene lists read by software from the paper's tables and supplementary files (Rummagene). Names were converted to human gene symbols, whatever the organism studied; row order is not kept.

Column: pone.0242643.s004.xlsx-Fig_1-; pone.0242643.s004.xlsx-Fig_1-1
Caption: (XLSX)  Click here for additional data file
Genes (5): SLC38A3 GYG2 SLC38A5 GCK SHC2
